Paper: PMC8894386
Gene lists read by software from the paper's tables and supplementary files (Rummagene). Names were converted to human gene symbols, whatever the organism studied; row order is not kept.

Column: 41467_2022_28799_MOESM6_ESM.xlsx-Fig1c-gene
Genes (552): A2M, ABI3, ACKR1, ACOT7, ACTA2, ADAM15, ADAM28, ADCYAP1, ADGRG1, ADGRL4, ADIRF, AEBP1, AIF1, ALDH2, ALOX5, ALOX5AP, ANXA1, ANXA2, APMAP, APOC1, APOD, APOE, APP, AQP1, AQP3, AREG, ASAH1, BACE2, BANK1, BASP1, BATF, BCAM, BCAN, BCL2A1, BGN, BHLHE40, BIRC3, BLNK, BTG1, C11orf96, C12orf75, C1QA, C1QB, C1QC, C1R, C1S, C3, CA2, CALD1, CALML3, CALML5, CAMK4, CAPG, CAPN3, CAV1, CAVIN1, CCDC50, CCDC80, CCL11, CCL17, CCL19, CCL2, CCL22, CCL3, CCL4, CCL4L2, CCL5, CCN1, CCR7, CD14, CD19, CD1B, CD1C, CD1E, CD2, CD22, CD247, CD27, CD28, CD300A, CD34, CD37, CD3D, CD3E, CD3G, CD40, CD40LG, CD5, CD59, CD6, CD63, CD68, CD69, CD7, CD72, CD74, CD79A, CD79B, CD83, CD9, CD96, CDC42EP3, CDH3, CDKN1A, CFD, CFH, CLDN5, CLEC10A, CLEC14A, CLEC4C, CLIC3, CLU, CMC1, CNRIP1, COL15A1, COL18A1, COL1A1, COL1A2, COL3A1, COL4A1, COL4A2, COL6A1, COL6A2, COL6A3, COXFA4L2, COXFA4L3, CPA3, CPE, CPVL, CRABP2, CRIP2, CRTAM, CRYAB, CSF2RA, CST3, CST7, CSTA, CSTB, CTSB, CTSD, CTSG, CTSK, CTSW, CTSZ, CX3CR1, CXCL1, CXCL12, CXCL14, CXCL2, CXCL8, CXCL9, CXCR4, CYB561A3, CYBA, DAPP1, DCN, DCT, DDIT4, DERL3, DMKN, DPEP1, DPT, DSC3, DSP, DUSP2, DUSP4, EBI3, ECSCR, EDNRB, EFHD2, EGFL6, EGFL7, EGR1, EMCN, EMP1, ENG, EPAS1, ERGIC3, ERLEC1, ESAM, F13A1, FABP4, FABP5, FAM177A1, FCER1A, FCER1G, FCER2, FCGR3A, FCRL6, FCRLA, FGFBP2, FGL2, FKBP11, FKBP1A, FKBP2, FOSB, FOSL2, FRZB, FSCN1, FTH1, FTL, FXYD3, FXYD7, FYB1, G0S2, GADD45B, GATA2, GATA3, GIMAP7, GJB2, GLUL, GMFG, GNG11, GNLY, GPM6B, GPNMB, GPR143, GPR157, GPR183, GPX1, GSN, GSTP1, GZMA, GZMB, GZMH, GZMM, HCST, HDC, HERPUD1, HLA-DMA, HLA-DOB, HLA-DPA1, HLA-DPB1, HLA-DQA1, HLA-DQB1, HLA-DRA, HLA-DRB1, HM13, HOPX, HPGD, HPGDS, HS3ST1, HSP90B1, HSPA5, HSPB1, HSPG2, HVCN1, ICOS, ID1, ID2, IDO1, IER3, IFI27, IFI6, IFITM2, IFITM3, IGFBP4, IGFBP5, IGFBP7, IGLL5, IGSF6, IL1B, IL2RB, IL32, IL33R, IL3RA, IL7R, IRF4, IRF7, IRF8, ITGB2, ITK, ITM2A, ITM2C, JCHAIN, JSRP1, JUP, KDELR1, KIT, KLRB1, KLRC1, KLRD1, KLRF1, KRT1, KRT10, KRT14, KRT16, KRT17, KRT5, KRT6A, KRT6B, KRT86, KRTDAP, LAD1, LAMP3, LAPTM4A, LAPTM5, LAT, LCK, LCP2, LDHB, LDLRAD4, LEO1, LEPROTL1, LGALS2, LGALS3, LGALS3BP, LGALS7, LGALS7B, LHFPL6, LILRA4, LILRB4, LIME1, LITAF, LMAN1, LMO4, LRRC26, LST1, LTC4S, LUM, LY6D, LY9, LYPD3, LYZ, MAFF, MANF, MAP1A, MAP3K8, MARCKS, MARCKSL1, MATK, MBP, MEF2C, MFAP4, MGLL, MGP, MITF, MLANA, MMP1, MMP2, MMP3, MMP9, MNDA, MPEG1, MS4A1, MS4A2, MS4A6A, MT-ND6, MT2A, MYDGF, MYL9, MYLK, MZB1, NBAS, NCCRP1, NCF1, NFKB1, NFKBIA, NFKBID, NFKBIZ, NHERF1, NHERF2, NIBAN3, NKG7, NNMT, NPC2, NPDC1, NR2F2, NR4A1, NR4A2, NR4A3, NSG1, NSMCE1, NUB1, NUCB2, OSTM1, P4HB, PASK, PCOLCE, PCSK2, PDCD1, PDGFRB, PDIA4, PDIA6, PDLIM1, PERP, PHACTR1, PLAAT4, PLAC8, PLAC9, PLAUR, PLD4, PLEK, PLP1, PLPP3, PLVAP, PMEL, PMP22, POSTN, PPA1, PPIB, PPP1R14B, PRCP, PRDX4, PRF1, PRSS23, PSAP, PTCRA, PTGDS, PTPRC, QPCT, RAB13, RABAC1, RALGPS2, RAMP2, RAMP3, RARRES2, RASD1, RASSF4, RBKS, REL, RGCC, RGS16, RGS2, RGS5, RHEX, RHOH, RNASE1, RNASE6, RORA, RPN1, RPN2, RUBCNL, S100A13, S100A14, S100A16, S100A2, S100A4, S100A6, S100A7, S100A8, S100A9, S100B, S1PR5, SAT1, SBSN, SCT, SDC1, SDF2L1, SEC11C, SEC61B, SELE, SELENOM, SELENOS, SERPINB3, SERPINB4, SERPINB5, SERPINF1, SERPING1, SFN, SFRP2, SH2D1B, SH2D2A, SKAP1, SLC18A2, SLC1A4, SLC20A1, SLC24A5, SMIM14, SMPD3, SNCA, SOCS1, SOD1, SOD2, SOD3, SOX18, SOX4, SPAG4, SPARC, SPARCL1, SPCS1, SPCS2, SPCS3, SPI1, SPINK2, SPOCK2, SPON2, SPRR1B, SRGN, SSR3, SSR4, ST3GAL4, SWAP70, SYNGR2, SYTL3, TACSTD2, TAGAP, TAGLN, TBC1D4, TBX21, TC2N, TCF4, TCF7, TCL1A, TFAP2A, TFPI, THY1, TIGIT, TIMP1, TIMP3, TM4SF1, TMED10, TMEM176A, TMEM176B, TNC, TNFAIP2, TNFAIP3, TNFRSF17, TNFRSF18, TPM1, TPM2, TPSAB1, TPSD1, TRAF1, TRAT1, TRIM29, TRPM1, TSPAN13, TTC38, TUBA1C, TXN, TXNDC15, TYMP, TYR, TYROBP, TYRP1, UBE2J1, UGCG, UTS2, VAT1, VIM, VPREB3, VWA5A, VWF, XBP1, XCL1, XCL2, YBX3, ZAP70, ZFP36, ZFP36L1, ZFP36L2

Column: 41467_2022_28799_MOESM6_ESM.xlsx-Fig2g-Program_1
Genes (235): AHI1, AHNAK, ANKRD12, ANKRD28, ANKRD37, AREG, ARID5B, ARL5B, ASH1L, ATF3, BCL2A1, BCL3, BHLHE40, BIRC3, BRD2, BTG1, BTG2, CALR, CCDC88B, CCL3, CCL4, CCL4L1, CCL4L2, CCNL1, CCR6, CD40LG, CD44, CD55, CD69, CD74, CD82, CDKN1A, CDKN1B, CHD2, CISH, CITED2, CKS2, CLK1, CREM, CRIP1, CSF1, CSF2, CSRNP1, CST7, CTLA4, CXCL13, CXCR4, CYCS, CYTIP, DDIT3, DDIT4, DDX17, DDX5, DLGAP2, DNAJA1, DNAJB1, DNAJB6, DNAJB9, DUSP1, DUSP2, DUSP4, DUSP5, EGR1, EGR2, EML4, EZR, FAM177A1, FOS, FOSB, FOSL2, FRMD4B, FTH1, FUS, G3BP2, GADD45B, GADD45G, GEM, GLA, GPR183, GPR65, GPR82, HERPUD1, HLA-A, HLA-B, HLA-C, HLA-DPB1, HLA-DRA, HLA-DRB1, HLA-E, HNRNPH1, HSP90AA1, HSP90AB1, HSPA1A, HSPA1B, HSPA5, HSPA8, HSPB1, HSPE1, HSPH1, ICOS, ID2, ID3, IER2, IER3, IER5, IFNG, IL13, IL21, IL2RG, ITM2A, JUN, JUNB, JUND, KDM6B, KLF6, KMT2E, LAG3, LMNA, MAF, MAFF, MAP3K8, MBNL1, MCL1, MRPS6, MT-ATP6, MT-CO1, MT-CO2, MT-CO3, MT-CYB, MT-ND3, MT-ND4, MT-ND4L, MT-ND5, MYADM, MYC, N4BP2L2, NABP1, NAMPT, NBAS, NFKBIA, NFKBID, NFKBIZ, NR4A1, NR4A2, NR4A3, NSMCE3, ODC1, PCSK7, PDCD1, PDE4B, PDE4D, PER1, PFKFB3, PGM2L1, PHLDA1, PILRB, PIM3, PNN, PNRC1, PPP1R15A, PRMT9, PRRC2C, PTGER4, PTP4A1, PTPN7, PTPRC, RBBP6, RBKS, RBM39, REL, RGCC, RGS1, RGS12, RGS2, RHOB, RHOH, RICTOR, RNF19A, RNF213, RNPS1, RSBN1, RSRP1, RUNX3, SAMSN1, SARAF, SAT1, SDCBP, SELENOK, SERTAD1, SF1, SGK1, SH3TC1, SIK1, SLC16A3, SLC2A3, SLC38A2, SOCS1, SOCS3, SPINT2, SQSTM1, SRGN, SRSF5, STAT3, SYAP1, SYTL3, TAGAP, TCF25, TENT5C, TIPARP, TNF, TNFAIP3, TNFSF9, TNRC6B, TOB1, TSC22D3, TSHZ2, TSPYL2, TUBA1A, TUBA4A, TUBB4B, TYMP, UBB, UBC, UBE2S, VMP1, WIPF1, WSB1, XCL1, YPEL5, ZFP36, ZFP36L1, ZFP36L2, ZNF207, ZNF292, ZNF331

Column: 41467_2022_28799_MOESM6_ESM.xlsx-Fig2g-Program_2
Genes (183): ACTB, ACTG1, ALDOA, ANAPC11, ANP32B, APOBEC3C, ARPC1B, ARPC5, ATAD2, ATF5, ATOX1, ATP5F1A, ATP5F1B, ATP5MC3, ATP5MF, BANF1, BATF3, BIRC5, C1QBP, CALM3, CALR, CAPG, CD82, CDK2AP2, CDT1, CENPF, CENPM, CFL1, CHCHD2, CKS2, COX5A, COX6C, COX7B, COX8A, COXFA4, CXCL13, CYCS, DBI, DCXR, DDX39A, DEK, DNMT1, DUT, EEF1B2, EIF4A1, EIF5A, ELOB, EMP3, ENO1, FABP5, FBLN5, GAPDH, GINS2, GNG5, GSTP1, GZMH, H1-2, H2AZ1, H2AZ2, H4C3, HACD1, HINT2, HLA-DMA, HLA-DQB1, HMGB1, HMGB2, HMGN1, HMGN2, HNRNPA1, HNRNPAB, HNRNPC, HNRNPR, HSP90AB1, HSPA8, HSPB1, HSPD1, IDH2, IL13, ILF2, IMPDH2, JPT1, KPNA2, LAIR2, LDHA, LGALS1, LMNA, LMNB1, LSM4, LSM5, LTA, MAD2L1, MCM3, MCM5, MCM7, MIF, MKI67, MT1E, MT1X, MT2A, NAP1L1, NASP, NDUFA6, NDUFAB1, NDUFB10, NDUFB11, NHP2, NME1, NME1-NME2, NPM1, NUCKS1, NUCLEOLIN, NUDT1, NUSAP1, PARK7, PCLAF, PCNA, PDCD5, PEBP1, PFN1, PGAM1, PKM, PLP2, PPA1, PPDPF, PPIA, PPP1CA, PRDX1, PRDX2, PRDX3, PRELID1, PSMA4, PSMB6, PSMD8, PSME2, PTMA, PTMS, PTPRCAP, PTTG1, RAN, RANBP1, RBM3, RPA3, RPLP0, RPS26, RRM2, RSL1D1, S100A11, S100A4, S100A6, SEC11C, SIVA1, SLC25A5, SNRPB, SNRPB2, SNRPD1, SRSF2, SRSF3, SSBP1, STMN1, THY1, TK1, TMSB10, TOP2A, TPI1, TPM3, TPM4, TUBA1A, TUBA1B, TUBA1C, TUBA4A, TUBB, TUBB4B, TXN, TYMS, U2AF1, UBE2C, UBE2S, UBE2T, UQCR10, VDAC1, VIM, YBX1, YWHAH

Column: 41467_2022_28799_MOESM6_ESM.xlsx-Fig2g-Program_3
Genes (108): ARLN, ATP5MC2, ATP5MG, BTF3, C12orf57, COMMD6, EEF1B2, EEF1D, EIF3E, FAU, FTL, GAPDH, GPX4, HIGD2A, HINT1, HMGN2, ISCU, LTB, MAL, NACA, NOP53, NSA2, NSMCE1, PAIP2, PFDN5, PLAAT4, RACK1, RPL10, RPL10A, RPL11, RPL12, RPL13, RPL13A, RPL14, RPL15, RPL18, RPL18A, RPL21, RPL22, RPL22L1, RPL23, RPL23A, RPL24, RPL26, RPL27, RPL27A, RPL28, RPL29, RPL3, RPL30, RPL31, RPL32, RPL34, RPL35, RPL35A, RPL36, RPL36A, RPL37, RPL37A, RPL38, RPL39, RPL4, RPL41, RPL5, RPL6, RPL7, RPL7A, RPL8, RPL9, RPLP0, RPLP2, RPS10, RPS11, RPS12, RPS13, RPS14, RPS15, RPS15A, RPS16, RPS18, RPS19, RPS20, RPS21, RPS23, RPS24, RPS25, RPS26, RPS27, RPS27A, RPS28, RPS29, RPS3, RPS3A, RPS4X, RPS4Y1, RPS5, RPS6, RPS7, RPS8, RPS9, RPSA, SMDT1, SNRPD2, TOMM7, TRIR, UBA52, UQCRB, UXT

Column: 41467_2022_28799_MOESM6_ESM.xlsx-Fig2g-Program_4
Genes (153): ACAP1, ADAM19, AHNAK, AKAP13, AKNA, ANKRD12, ANKRD36, ANKRD44, ARGLU1, ARHGAP15, ATM, ATP2B4, BTG1, CASP8, CBLB, CCDC88C, CCNH, CCNL1, CD2, CD44, CD69, CD7, CD74, CDCA7, CDK17, CELF2, CEMIP2, CHD2, CXCR4, CYTIP, DDX17, DDX5, DNAJB1, DOCK10, DOCK8, ELF1, EML4, EPC1, EZR, FLNA, FMNL1, FNBP4, FOS, FUS, FYN, GLS, GOLGA8B, GPRIN3, HERC1, HLA-B, HLA-C, HLA-DPA1, HLA-DPB1, HLA-DQA1, HLA-DRA, HLA-DRB1, HNRNPA2B1, HSPA1B, IKZF1, IL10RA, IL7R, INPP4B, IQGAP1, ITK, ITM2B, JAK1, JAK3, JUN, KLF6, KMT2A, KMT2E, LEPROTL1, LNPEP, LPAR6, LUC7L3, MACF1, MBNL1, MBP, MT-ATP6, MT-CO1, MT-CO2, MT-CO3, MT-CYB, MT-ND1, MT-ND2, MT-ND3, MT-ND4, MT-ND4L, MT-ND5, MYCBP2, MYH9, MYO1F, N4BP2L2, NABP1, NFKBIZ, NKTR, NR4A2, NSD3, OGA, P2RY10, PAG1, PBXIP1, PDE3B, PDE7A, PIK3R1, PLEC, PNISR, PPP2R5C, PRRC2B, PRRC2C, PTGER4, PTPRC, RALGAPA1, RASAL3, RBM39, RESF1, RNF149, RNF213, RORA, RSRP1, SAMSN1, SARAF, SAT1, SELL, SF1, SF3B1, SLC38A1, SLC38A2, SLC4A7, SMCHD1, SMG1, SON, SPOCK2, SPTAN1, SRRM2, SRSF7, STK17B, STK4, SYNE2, SYTL3, TC2N, TGFBR2, TNFAIP3, TRAF3IP3, TTN, USP15, UTRN, WSB1, ZAP70, ZC3HAV1, ZFP36, ZFP36L2, ZNF292

Column: 41467_2022_28799_MOESM6_ESM.xlsx-Fig3j-Hugo_Symbol
Genes (278): ABCA1, ABCA12, ABCA13, ABCA9, ABCB1, ABCB5, ABLIM2, ACP5, ACP6, ACTN1, ACTN3, ADAMTS12, ADAMTS6, ADCY6, ADIPOQ, ADORA1, ALLC, ANKRD11, ANKRD6, AP3B2, APC, APC2, APOL1, ARHGAP26, ARHGAP35, ARMC3, ASXL1, ATG2B, ATP6AP2, BCO1, BCORL1, BLTP1, BRDT, BRME1, BTNL8, C16orf78, C7orf57, C8B, CABIN1, CADPS2, CALB1, CAMTA2, CASP8, CCR4, CDC50A, CDCA4, CDK5RAP3, CELSR2, CELSR3, CFAP97D1, CHGB, CHRDL2, CLRN2, CLSTN2, CNN1, COL2A1, COL4A4, COL5A1, COL6A5, CREB3L1, CSGALNACT1, CSMD3, CTDSPL, CXCR5, CYP4V2, DAB2IP, DDR2, DMBT1, DMPK, DNAH7, DNAH9, DPM1, DPP9, DST, DUSP3, EEF2, EFHC1, EGF, ELFN2, EMC2, ENTPD4, EP300, EPHB1, ERCC6L, ESR1, F10, FAAP100, FADS1, FAM117B, FAM135A, FAM135B, FAM170B, FCN3, FCRL6, FFAR4, FGD1, FGFR2, FHOD3, FLNA, FMNL1, FOXQ1, FRY, FTO, GAPDH, GDA, GIMAP8, GOLGA2, GTPBP1, H2BW1, HAP1, HDX, HELQ, HNF4G, HYDIN, IARS2, IFFO1, IGF1R, IGSF1, ILDR1, INSRR, ITPRIPL2, KANK4, KASH5, KCNK5, KIF1A, KRAS, KRT71, KRTAP4-8, LAMB3, LRGUK, LRP1B, LRRIQ1, LRRN1, MARK1, ME3, MED15, MEF2D, MEPE, MEX3C, MICU3, MIER1, MLC1, MORC1, MOV10L1, MSC, MTOR, MUC12, MUC3A, MYH15, MYO1F, MYRF, NDUFS2, NEXMIF, NKX2-2, NLRP1, NOTCH1, NPAS4, NPSR1, NUP188, NUP210L, NUP214, NYAP1, OCIAD2, OPALIN, OPRK1, OR13C8, OR1G1, OR2K2, OR2T8, OR4C6, OR51M1, OR5D16, OR5M10, OR6N1, OR6S1, OVCH1, PATJ, PCDHA8, PCK1, PCM1, PCSK1, PDGFRA, PDZD7, PDZRN3, PEAR1, PGM5, PGR, PHACTR2, PKHD1, PLCB1, PLEKHH2, PLXNA1, PML, POP1, PPP4R3A, PRAMEF19, PRKACB, PRKDC, PRTG, PTPN1, PTPRR, PTPRT, R3HDML, RASAL1, RBM42, RBP4, RC3H2, RGS4, RNF113A, RPL8, RPS6, RTL9, RYR2, RYR3, SACK1B, SALL1, SALL4, SAMD9, SEMA3D, SERHL2, SERPINA7, SH2D4A, SLAMF9, SLC13A1, SLC1A1, SLC25A21, SLC38A4, SLC4A4, SMOC2, SMOX, SMTNL1, SORBS2, SORCS2, SPDL1, SPEN, SPG11, SPHK1, SRRM2, SSTR4, STK31, STON1, SUPT5H, SYN3, TANGO6, TDRD12, TF, THSD4, TMEM132D, TMPRSS11F, TNFSF15, TNRC6B, TOPAZ1, TPSB2, TRIM43, TSGA13, TSPAN1, TTC6, TYROBP, UBB, UBR5, UGGT2, ULK1, UNC119B, UNC5D, USP28, USP47, USP5, VCX3B, VIRMA, VSNL1, WDFY3, WDR3, ZFP92, ZNF214, ZNF675, ZNF701, ZNF813, ZNF841

Column: 41467_2022_28799_MOESM6_ESM.xlsx-Fig3k-Hugo_Symbol
Genes (866): ABCA9, ABCC8, ABCG1, ABHD12B, ABHD8, ABL1, ACBD4, ACO2, ACOT4, ACOT6, ACP7, ACSM2A, ACTL8, ADAM7, ADAMTS14, ADAMTS16, ADAMTS18, ADAMTS2, ADAMTS3, ADCY8, ADGB, ADGRF1, ADGRG1, ADGRG3, ADGRG4, ADGRV1, ADHFE1, AFF3, AFF4, AGRN, AGTPBP1, AGTR1, AKAIN1, AKAP13, ALDH1A2, ALG2, ALKBH1, AMBRA1, AMER3, AMOTL1, AMZ1, ANK2, ANK3, ANKRD33B, ANKRD35, ANKRD50, ANPEP, APLP2, APOB, ARFGEF3, ARHGEF15, ARMH1, ARPP21, ARSD, ASH1L, ASL, ASPG, ATF7IP, ATP1B2, ATP4A, ATP6V0D2, ATP6V1B1, ATP6V1D, ATP8B4, B4GALNT3, BAZ2B, BCL11A, BEND4, BEX1, BLNK, BMP6, BMPR1B, BMX, BPIFB3, BPIFB6, BSPRY, C19orf67, C19orf84, C20orf202, C6orf132, C8B, C8orf58, CAMSAP2, CAMTA1, CANT1, CAP2, CAPS2, CARD14, CASR, CBL, CCDC14, CCDC144A, CCND3, CCT7, CCT8L2, CD163, CD180, CD3E, CD5, CD6, CDCP1, CDH22, CDH23, CDH8, CDHR1, CDX2, CEACAM5, CEP135, CEP170B, CEP192, CEP295, CFAP100, CFAP210, CFAP65, CFAP95, CFAP96, CFH, CHD5, CHD8, CHFR, CHL1, CHODL, CHST9, CIROZ, CIRSR, CIT, CLCA4, CLCN1, CLCN2, CLIP1, CLRN3, CMTM5, CNGA2, CNGB1, CNN3, CNOT4, COG4, COL11A1, COL14A1, COL18A1, COL21A1, COL3A1, COL5A1, COL5A3, COL8A1, COLGALT2, COMT, COP1, COQ8A, CP, CPN2, CPS1, CPSF2, CPT1B, CRACD, CRACR2A, CRB2, CRISPLD1, CRLF1, CROCC, CRTC1, CSE1L, CSF1R, CSMD2, CSNK1A1, CSNK2A3, CSPG4, CTNNA2, CTNNB1, CTSF, CTTN, CTTNBP2NL, CUX2, CWH43, CYP19A1, CYP2A7, CYP4F3, DCBLD2, DCC, DCHS1, DCUN1D3, DENND1A, DENND4B, DERA, DGKQ, DHX57, DIP2C, DKK4, DLEC1, DMD, DNAH1, DNAH10, DNAH11, DNAH14, DNAH17, DNAH7, DNAH9, DNAI7, DOCK7, DOP1A, DOP1B, DPPA2, DRC1, DRC7, DROSHA, DSC1, DSG4, DST, DTHD1, DTX1, DUSP26, DYNC1I2, DYSF, DYTN, ECE1, ECPAS, EFS, EGF, EGFLAM, EHD2, ELK3, EMC2, EMCN, EML5, EMSY, ENPEP, EPG5, EPHA3, EPHA6, EPHA8, ERC2, ERCC1, ERICH1, ETV4, EXOC3L2, EXOSC10, EYS, FAM131B, FAM13C, FAM186A, FAM186B, FAM47A, FAM53B, FAT4, FBXW10, FCRL5, FECH, FER1L5, FEZF1, FGD6, FHDC1, FILIP1, FLG2, FLNC, FLYWCH1, FMN2, FNIP1, FOXD3, FREM1, FRK, FSCB, FSHR, FSIP2, FUNDC2, FUT8, GABRA5, GABRA6, GABRB1, GABRB3, GABRD, GABRE, GABRG2, GALNT3, GAREM1, GCSAML, GET3, GFOD1, GFRA1, GIGYF1, GKN1, GLG1, GLI2, GLT8D2, GMPPA, GNAT3, GOLGA3, GOLGA6L2, GP2, GPATCH1, GPHA2, GPM6A, GPR62, GREB1, GRIA2, GRIK5, GRIN2A, GRM7, GRPR, GSTA1, GYPB, HDC, HDLBP, HEATR5A, HERC1, HHIPL2, HIBADH, HIP1R, HIVEP2, HMCN1, HOXA3, HSD17B14, HSD17B3, HSF2, HSPG2, HTR1B, HTR2C, HYDIN, IARS1, ICE1, ICOS, IFI44L, IFIT1B, IFT56, IGFN1, IGSF1, IL11, IL17RD, IL21, IL22RA1, IL4R, ILDR2, INAVA, INO80, INSC, INSYN2A, INTS8, IRAG1, IRF2BPL, IRS4, ISCU, IST1, ITGA2B, ITGA3, ITGA9, ITIH2, ITIH5, IVD, JAG1, JAK1, JMJD1C, JMJD6, KCNA7, KCND3, KCNH1, KCNH7, KCNIP1, KCNJ5, KCNJ9, KCNK17, KCNQ1, KCNT2, KDR, KIAA1549, KIAA1549L, KIAA2013, KIF25, KLHDC7A, KLHL18, KLHL38, KNL1, KRT4, KRT6A, KRT73, KRTAP13-4, KRTAP19-2, KRTAP6-1, KYNU, LAMA2, LAMA3, LAMA4, LAMB1, LAMB3, LATS2, LCA5, LCA5L, LCNL1, LCT, LDHAL6B, LGI2, LGR6, LHB, LHFPL5, LHX5, LIFR, LILRB1, LIPM, LMAN2, LMTK3, LPIN2, LRFN2, LRFN4, LRIG3, LRP1, LRP1B, LRP2, LRRC15, LRRC30, LRRC74A, LRRIQ1, LRRN1, LTAP1, LY75-CD302, MACROH2A2, MAF1, MAGEB18, MAMDC4, MAOB, MAP4, MAP4K5, MARCKS, MAST1, MAST3, MBTPS1, MCM3, MCM6, MCOLN2, MDGA2, MDN1, MED24, MEF2C, MEGF6, METTL17, MGA, MGAT5B, MKLN1, MLPH, MMP12, MMP3, MOB3C, MOCOS, MOXD1, MPL, MRGPRX3, MSL2, MST1, MTCL1, MTFR1, MTOR, MUC12, MUC16, MUC17, MX1, MXD1, MYBPC2, MYC, MYF5, MYH4, MYH6, MYH8, MYL1, MYL5, MYO10, MYO18B, MYO1A, MYO1G, MYPN, MYRIP, NAALADL2, NACA, NADSYN1, NALF1, NAT2, NBEA, NCAPH2, NCKAP5, NCOA4, NCOA6, NCR3LG1, NEB, NEFM, NELFA, NELL1, NFKBIZ, NFRKB, NHSL2, NID2, NIT2, NLE1, NLN, NLRX1, NOVA2, NPAS3, NPFFR2, NPHP1, NPHS1, NPIPB15, NPIPB6, NPR1, NPY5R, NR1D2, NR3C2, NRG1, NRIP1, NSDHL, NUMA1, NXNL1, NYAP1, OR10G7, OR10R2, OR2L5, OR2M4, OR3A2, OR4S1, OR51G2, OR52E4, OR5AU1, OR5H14, OR5K4, OR7A10, OR9G1, ORC1, OTOF, P3H3, PALD1, PALM2AKAP2, PAPPA, PARD3B, PARP1, PARP14, PCDH8, PCDHA13, PCDHB15, PCDHB7, PCDHB9, PCDHGA2, PCSK2, PCSK7, PDE6B, PDGFRA, PDILT, PDLIM4, PDZD2, PDZRN3, PEAK1, PFDN1, PIDD1, PIGV, PIK3C2B, PKNOX2, PKP3, PLB1, PLCB2, PLCB4, PLCG1, PLCL1, PLEC, PLEKHA7, PLEKHG2, PLEKHG3, PLIN3, PLXNB1, PNLIPRP1, PNPLA6, POFUT3, POLR2B, POLR3H, POM121L12, POM121L2, PPFIA2, PPL, PPP1R13B, PPP1R13L, PPP1R16B, PPP2R2B, PRAMEF20, PRDM5, PREX2, PRICKLE2, PRKD1, PRMT7, PROB1, PROKR2, PROS1, PROSER2, PRR19, PRR23C, PRR29, PRRC2C, PSMC5, PTPN21, PTPRR, PTPRS, PXN, QRICH2, QSOX2, R3HDM1, RAB5B, RADX, RALGAPA2, RAP1GAP, RARA, RASAL3, RASEF, RBL2, RBM27, RBMS3, RBMXL1, RBMXL3, RBP4, RCC1L, REEP4, REEP6, REG3G, REG4, REV3L, RGS18, RHOBTB2, RIC3, RIMS3, RIPK1, RIPOR1, RNASEH2A, RND2, RNF152, RNF213, ROBO4, ROR1, RPRD2, RPS3, RPS8, RREB1, RRP9, RSBN1L, RSKR, RSRC1, RYR3, SAMD4A, SAMD9, SAMD9L, SASH1, SATB1, SCAF4, SCN1A, SCN2A, SCUBE1, SDK2, SECISBP2L, SECTM1, SEMA3D, SEMA4A, SERPINB13, SETBP1, SETD1A, SETD2, SFI1, SFTPA1, SGO2, SH2D7, SH3GL2, SHANK2, SHARPIN, SHOC1, SHROOM3, SIDT1, SIGLEC1, SKOR2, SLC15A5, SLC16A11, SLC17A1, SLC17A6, SLC1A3, SLC1A6, SLC20A2, SLC22A14, SLC24A2, SLC25A25, SLC25A48, SLC2A13, SLC2A14, SLC2A5, SLC30A4, SLC30A8, SLC34A2, SLC45A3, SLC4A10, SLC52A3, SLC67A2, SLC6A4, SLC7A1, SLC9A1, SLCO1C1, SLIT2, SLITRK4, SLURP1, SLX4, SMARCA2, SMARCA4, SMARCC2, SMPD1, SMTNL2, SNRNP200, SOBP, SON, SORL1, SOX1, SOX13, SOX8, SPAG9, SPAM1, SPATA16, SPATA21, SPATA31D1, SPATC1, SPEF2, SPEN, SPIRE2, SPMAP2L, SPTBN5, SRRM2, SRSF3, SSC5D, ST8SIA2, STARD8, STIM2, STK36, STXBP5, SULT2B1, SVEP1, SYNDIG1L, SYNE1, TAB3, TACC2, TAFA2, TANGO6, TAS1R1, TAX1BP1, TBC1D2, TBCD, TBX18, TBX21, TCAP, TCHHL1, TCN2, TDRD15, TDRD5, TEC, TEKT1, TENM2, TENM4, TERT, TET1, TET3, TEX13C, TEX46, TFAP2A, TGM2, TH, THAP3, THYN1, TIMM50, TLE1, TLE3, TM9SF4, TMC2, TMC7, TMCO4, TMEM108, TMEM221, TMEM59L, TMIE, TMIGD1, TMPRSS2, TNRC18, TNS1, TOP2A, TOPAZ1, TP63, TPM3, TPRX1, TRABD2A, TRAPPC11, TRAPPC8, TRDN, TRIM5, TRIM77, TRIO, TRPM6, TRPV1, TRRAP, TTBK2, TTC21B, TTC28, TTC6, TTF2, TTLL11, TTN, TUBA4B, TUBAL3, TXNDC2, TXNRD3, UBE2O, UBN1, UBR1, UBR4, UGDH, UGT2B7, UGT3A2, UIMC1, UMOD, UNC13A, UNC5D, USH2A, USP3, USP4, USP43, USP9X, UTP25, VASH2, VCAN, VEPH1, VIL1, VNN2, VPS26C, VPS35, VWDE, WASHC5, WDFY4, WDR11, WDR45B, WEE1, WFDC1, WNT6, WRAP53, WWC3, WWP1, XDH, XKR3, YAF2, YBX3, YJU2B, ZAN, ZBTB39, ZC3H6, ZCCHC18, ZCCHC8, ZDHHC12, ZDHHC14, ZFHX4, ZFP2, ZFPM2, ZFYVE28, ZMYM4, ZNF12, ZNF165, ZNF229, ZNF236, ZNF335, ZNF358, ZNF404, ZNF469, ZNF536, ZNF716, ZNF880, ZP4, ZSWIM5, ZZEF1

Column: 41467_2022_28799_MOESM6_ESM.xlsx-Fig4d_Tcyem-Gene_Name
Genes (13): ALOX5AP, ANKRD28, BHLHE40, CCL4, CLU, CTSH, GZMA, GZMH, HOPX, KDSR, NKG7, S100A11, TESC

Column: 41467_2022_28799_MOESM6_ESM.xlsx-Fig4d_Tcm-Gene_Name
Genes (26): ATP5MF, CD40LG, COX6C, DYNLL1, EEPD1, ELOB, GAPDH, GGA1, GTSF1, H2AZ2, HSP90AB1, HSPD1, ITM2A, KIR3DL2, MLF1, PAGE5, PON2, PPIA, PRDX1, PTTG1, RCSD1, ROMO1, SLC25A5, SMS, TOX, VDAC1

Column: 41467_2022_28799_MOESM6_ESM.xlsx-Fig6c-M1
Genes (6): CD40, CD86, IDO1, IL1B, IRF1, KYNU

Column: 41467_2022_28799_MOESM6_ESM.xlsx-Fig6c-M2
Genes (7): CLEC7A, CSF1R, CTSA, CTSB, CTSC, IL1R2, TGFB1

Column: 41467_2022_28799_MOESM6_ESM.xlsx-Suppl_3d-Gene_Name
Genes (19): ADAM19, ALOX5AP, ANKRD28, BHLHE40, CCL4, CD52, CD99, CLU, CTSH, GZMA, GZMH, HOPX, KDSR, KRT7, NKG7, PTGER4, S100A11, TESC, TNFSF10
